Source: Rummagene, which extracts columns of genes from supplementary tables. Genes are given as human symbols even where the study used another organism, and not in the table's order.

Genes (211): ABCC4, ABCF1, ACADL, ACTB, ADAT1, AK3, ALAD, ALG6, ANXA6, ARF4, ARFGEF3, ARHGEF3, ARID2, ASPRV1, ATG7, ATOSA, ATP6V1B2, ATP8B2, ATRX, BEST3, BIRC2, BLM, BRWD3, C1GALT1, CA2, CACNA1G, CAMKMT, CCNG2, CCT2, CCT8, CD1A, CDKAL1, CLSPN, COPS3, CTBP1, CTSB, CTSE, CXXC1, DCAF1, DDX11, DDX6, DNAI1, DNAJC28, DNAJC7, DOCK6, DPP10, ECH1, ECSIT, EIF3B, EIF4EBP2, EIF6, ELP2, EPG5, EPHX1, ERAP1, ERP29, ESCO1, ESS2, ETFDH, F13A1, FASTKD4, FBH1, FBXO21, FHDC1, FKBP14, FRY, FSIP1, FURIN, GAL3ST1, GAPDH, GAR1, GIN1, GMPS, GPR155, GSTT1, GTF2H1, GTF3C1, H3-5, H3C15, HCFC2, HGD, HMCN1, HMMR, HSBP1, HSPA12A, HSPA4L, INTS1, IPO9, IST1, ITPA, KANK1, KATNA1, KCNK1, KCTD3, KIF11, KLK12, KMT2D, LAMB1, LGMN, LIMK1, LPGAT1, LRRC59, LSM10, MADD, MCOLN2, METTL13, METTL25, MGST1, MNAT1, MNS1, MON2, MRPS10, MT-CO1, MUC5B, NEO1, NEURL2, NOP2, NOP53, NPHS1, NPM3, NT5DC3, NUP205, OLA1, OPN4, OSGEP, OTOP3, PAN3, PBK, PGAP6, PGP, PHF20, PIGW, PIK3C2A, PLCL2, POGZ, POLQ, POLR3A, PPIL1, PPP1CC, PPP6R2, PPT1, PRELID2, PRELID3B, PTPN14, RAD51C, REXO4, RFT1, RFX7, RNF111, RNPC3, ROCK2, RPL13, RPS7, RRP1B, RRP8, SEC23A, SF3B1, SKIC8, SLC12A1, SLC20A2, SLC22A3, SLC25A3, SLC39A3, SLC9A8, SMARCA1, SMC2, SMG1, SMPDL3B, SNRPA, SNX5, SPATA20, SPTBN1, SPTBN5, SRGAP1, STEEP1, SULT1C3, SUMF1, SVIL, TADA1, TBCD, TBL1XR1, TCF20, TDRD6, TDRD9, TFAP2A, THAP8, TIPIN, TMEM86A, TMPRSS15, TMT1A, TTK, UBE2B, UFD1, UGT2A1, UROD, USP24, VAV2, VPS33B, VPS50, VWF, WDR5, WNK2, XKR6, XPNPEP2, XPO5, XPO7, ZBED1, ZFR, ZNF324, ZNFX1, ZUP1
Column: 12864_2022_8660_MOESM4_ESM.xlsx-Sheet1-Unnamed_8
Caption: EggNOG annotated 2,8**3**  Additional file 4: Table S3. EggNOG annotations for clusters included in the experiment

Paper: PMC9175491
